Source: Rummagene, which extracts columns of genes from supplementary tables. Genes are given as human symbols even where the study used another organism, and not in the table's order.

Genes (382): TREM2, GLCCI1, SERPINE1, CAMK4, ARHGAP22, CCN1, MMP10, DHRS3, EXOC3L2, PRR16, DAZL, FZD8, SOCS1, EDNRA, ITGAM, ZNF365, PDGFB, PRDM1, SYTL2, BHLHE22, INHBB, GAD1, RPS21, PI15, DLX2, ATP2B2, TNFRSF11B, LMO1, SKIL, SLCO4A1, DBP, TMEM38A, NRG2, CCL7, HECW2, TRIB1, CHRM1, TNFSF4, CMTM1, PHACTR1, SLC4A4, ADO, XYLT1, LMCD1, KCNC1, ADH1A, ITGA6, CLEC1A, MYBPH, KCNE4, MDFI, IMPA2, GPA33, PRM2, LPL, COL4A1, SORCS2, SMAD7, JCAD, MMP13, VCAN, ADRB2, HMGA2, NREP, PRICKLE1, PTGS2, CBLN2, CLMN, TMCC2, EFR3B, CNIH3, ACSL1, SKI, PODXL, FGF1, WDR86, NTN4, KLF7, TXNIP, PPP1R13L, FST, CD22, SH2B3, USP18, ITPRIP, IFITM10, FOXS1, VDR, TNFRSF12A, APOBEC3H, TMEM100, SH3BP4, SOWAHD, PPM1E, HIC1, TCAF2, EYA2, JUNB, TGFB1, NKD1, KLRC4, ZNF827, NPAS3, ADRB1, KCNMB4, BMF, GALNT10, CEACAM1, CTHRC1, ETNPPL, SPSB1, ID1, PLPP4, HLF, MAP7D2, GDNF, APCDD1L, SPON2, ADAMTS9, HAVCR2, CA12, EGR2, ARHGAP20, KITLG, SYT12, GPR183, CACNA1C, ENC1, TBC1D8, PLK2, ARL5C, KLF10, ERMP1, SIX1, ADAMTS5, KIF26B, RAB17, PXDC1, PAMR1, EMP1, NXPH3, KCNB1, TMEM132B, ZNF423, HACD2, LOXL4, PRRX2, PROC, ALDH3A2, SUSD4, DNM3, LRIG1, AMTN, SLIT2, ITGB3, ARHGEF4, PFKFB3, PNPLA7, PAPPA, DRAXIN, RAMP1, F2RL1, PLEKHA6, DOCK3, SPINT2, FOXF1, PDE5A, BPGM, FRMD5, LMO2, TIMP3, HS6ST1, UCN2, CMTM8, SLFNL1, STEAP3, OSR1, STEAP1, LRP5, KCNN4, FOXA1, SCN4B, HCAR3, ANKRD35, ZNF521, TYRP1, LRRTM4, RGS9, PCED1B, MFAP2, TLE3, SLC51B, SNAI1, IFIH1, TPM1, GFPT2, PLEKHG1, KCNK12, TSPAN2, SIK1, TBC1D10C, ADH1C, ALDH3A1, PODNL1, NRP2, CCN2, HPGD, LPCAT2, ABCA3, PIK3R5, LIMCH1, TMT1A, RNF43, PMEPA1, EFR3A, NDP, HTRA1, ELSPBP1, TLCD4, AGPS, KCNK6, LIMS1, NFE2, IL7R, EPHB2, MEF2C, PTPRU, FOXQ1, FGF18, TMIE, PBXIP1, BMP1, IFIT1, XKR7, BIRC3, GBP1, THBS1, SLC47A1, FMO3, HTR1D, LFNG, RGCC, CARD14, F2R, MAP3K4, PTPRR, NOG, CYRIA, FAM110B, PARD6B, APCDD1, KHDRBS3, HEY2, ST3GAL1, CALHM5, DAAM1, LEFTY1, S1PR3, HEY1, PPL, SGCA, PIK3IP1, FHOD3, HBEGF, LAMP3, PTGDR, SLC12A7, PTGS1, COL7A1, ZNF468, CABYR, CREB3L2, PAX9, CDH6, GEM, ELAPOR1, ADAM19, SIPA1L2, JPH1, GCLC, LDLRAD4, EPHA4, STEAP2, HIPK2, CD86, F2RL2, SLC24A3, CX3CL1, FLRT3, MAPRE3, LRIG3, RANBP3L, BTBD16, ARHGAP9, MAF, HS6ST3, MICOS10-NBL1, RAB26, DEPTOR, ENTPD8, B3GNT5, FOSB, SEMA5A, GFRA2, MOV10L1, OSGIN1, CDKN2B, HTR7, ATP1B1, CALHM3, RORC, AMIGO2, REP15, SLC29A1, ACKR5, ARL4D, SLPI, TMEM64, SGK1, OSBPL10, CRLF1, SUSD6, SAMD11, PLPP3, SFRP4, KIT, PHLDB1, PLAT, CXCL3, BHLHE41, SLC47A2, DRD2, EPAS1, DLC1, CABLES1, FAM91A1, DACT1, IL11, CEMIP, CD82, RET, PTPRJ, RIPOR3, TGFBR3, SAMD5, NR6A1, FGG, NSG1, SMURF2, FAM117B, MYOZ1, ANKH, IHH, RGS16, ATP13A2, SPOCD1, BHLHE40, NRBF2, NAV1, HLA-DOB, RHOBTB1, CFTR, MESP1, LRRC17, SEMA3C, SLC12A2, C3, SERPINE2, FA2H, TLE1, IL1RAP, PPP1R3B, GUCY1A1, RASL11A, COL1A1, PTHLH, MFAP4, NEFH, TNFAIP6, CSF1R, SOBP, ATP9A
Column: DataSheet_1.docx-2-Gene
Caption: was carried out using the universal primer and the primer specific to miR-34a-5p ( **Supplementary Table 1**)  Click here for additional data file

Paper: PMC8865078
